Paper: PMC8628461
Source: Rummagene, which extracts columns of genes from supplementary tables. Genes are given as human symbols even where the study used another organism, and not in the table's order.

Column: 12920_2021_1134_MOESM5_ESM.xlsx-miRNet-gene; 12920_2021_1134_MOESM5_ESM.xlsx-miRNA_target_2_more_hub_gene-source; 12920_2021_1134_MOESM5_ESM.xlsx-miRDB_Targetscan_miRwalk-gene; 12920_2021_1134_MOESM6_ESM.xlsx-drugs_target_more_than_3hubgen-gene
Caption: 40 nodes (30miRNAs and 10 hub genes) and 78 edges (Fig. 6B). miRNAs of hsa-miR-34a-**5**  Additional file 5. miRNAs in the miRNA-mRNA Network
Genes (10): CD48, RAC2, NCF4, TYROBP, LAPTM5, ARHGDIB, CORO1A, HCLS1, FERMT3, LCP1

Column: 12920_2021_1134_MOESM5_ESM.xlsx-3miRNA-gene
Caption: 40 nodes (30miRNAs and 10 hub genes) and 78 edges (Fig. 6B). miRNAs of hsa-miR-34a-**5**  Additional file 5. miRNAs in the miRNA-mRNA Network
Genes (7): LAPTM5, CORO1A, ARHGDIB, FERMT3, CD48, LCP1, RAC2

Column: 12920_2021_1134_MOESM3_ESM.xlsx-86_Homologous_DEGs-gene
Caption: There were 1615 DEGs, including 1165 upregulated and 450 downregulated genes in GSE84796 (human), 10**3**  Additional file 3. Homologous DEGs
Genes (86): MMACHC, TSC22D3, RAC2, LAPTM5, CD52, POSTN, LCP1, CD48, PDE4A, FNDC5, COL5A1, APCDD1, CXCL16, RGS10, CASP8, ARHGDIB, CIRBP, DOK2, PDE4DIP, UNC93B1, MERTK, DDIT4, COL5A2, NCF4, MFAP4, PLVAP, PYCARD, CORO1A, ATP5MC1, FBLIM1, PTK2B, CFB, KCNIP4, PLA2G7, FKBP11, SRGAP2, C1QTNF2, PLAC8, SNX10, COX5A, LILRB4, TYROBP, MPEG1, JAK3, COTL1, CYBA, INPP5D, RAB8B, PTPN18, WIPF1, TLR2, MID1IP1, CP, ANPEP, COQ5, C1QTNF6, SELPLG, STK10, FERMT3, CCR5, GRAMD4, C1S, SYK, C1QA, ZBP1, PIK3R1, CTSC, ZC3HAV1, SCPEP1, FNDC1, RBM43, HCLS1, ASB2, AIF1, CYCS, GMFG, MAFB, ALOX5AP, HOPX, CFP, APBB1IP, LTBP2, CYRIA, ARHGAP9, LSP1, NAAA

Column: 12920_2021_Article_1134.nxml--Datasets
Caption: analysis and the screening conditions, DEGs in each GEO dataset were identified. There were **1**  The top 10 high-expressed DEGs and the top 10 low-expressed DEGs in GSE84796GSE84796 (human)SCML4IGLL1POU2AF1MZB1CCL5IGJGZMHZNF683FCRL5ELF3RPS4Y1RPS4Y2NCRNA00185DDX3YBMP7D4S234EPCDH20EIF1AYAGXT2L1
Genes (18): FCRL5, JCHAIN, IGLL1, ELF3, CCL5, BMP7, POU2AF1, PCDH20, EIF1AY, ETNPPL, SCML4, RPS4Y2, MZB1, RPS4Y1, ZNF683, GZMH, NSG1, DDX3Y

Column: 12920_2021_1134_MOESM6_ESM.xlsx-drugs_-CTD-L1000-gene
Caption: These hub genes were also queried using the Connectivity Map online tool. Finally, **6**  Additional file 6. Drugs that could reduce or increase the expression levels of Hub Genes
Genes (9): HCLS1, ARHGDIB, LAPTM5, CD48, TYROBP, NCF4, RAC2, LCP1, CORO1A

Column: 12920_2021_1134_MOESM1_ESM.xlsx-GSE84796_human_up-DEGs_up
Caption: analysis and the screening conditions, DEGs in each GEO dataset were identified. There were **1**  Additional file 1. DEGs in GSE84796 (human) and GSE24088 (mouse)
Genes (1087): MYB, CD3D, ERN1, SLC16A6, H3C10, BIN2, SHTN1, TRAF1, LYPD1, LCP1, ASPN, SCG5, FAM133A, BMF, KMO, NPFFR2, ZBED8, OASL, ATP10D, ITGAD, SEL1L3, COL1A2, SYNRG, CD84, PTN, FOLH1, HLA-DRB5, TMPRSS3, MYO1G, PARP4, KLRK1, OXER1, ATP8B2, PLEKHH2, VNN2, LAMP5, ZBED2, TCF7, RMI2, LILRA2, XRCC3, TNFAIP3, SMPD3, SLC25A45, SFMBT2, MN1, CD300C, APOBEC3D, SH3BP5, CEBPE, WAS, SELPLG, TNFRSF17, LPXN, ANKAR, RUMY4, SKAP1, COLGALT2, PYDC1, KYNU, SPICE1, TNFRSF9, HCLS1, PARP11, KIR2DS2, P2RY13, ZNF624, COL16A1, PIK3CD, TLR6, KRTCAP3, ANKRD22, KLRB1, AOAH, CAMK4, CCDC190, DPEP2, AMPD1, TCAF2, TTC14, DOCK8, CCSAP, C1QTNF6, FERMT3, PPP6R2, LRRC17, RASEF, SERPINA1, H3C15, NBPF10, KLRD1, ZNF846, TMT1A, PPP2R2B, SIGLEC10, RAB44, ITGAX, FKBP5, NUAK2, CD5, TSPAN5, RINL, RAB37, SPEF2, MYO5A, PTPRC, ZNF214, LIG1, BEND6, SLA2, NFATC2, LY75, MAP4K1, PDE6G, COL5A1, C5orf46, ZNF683, RHEX, CCL28, KLRC4, VNN1, PTPN6, TRMT5, PTPN22, PARP10, PVRIG, STIM2, CD52, MS4A7, PCYOX1L, TTC24, ARHGAP30, IRAG2, HLA-DQB1, AIF1, PNOC, SRGAP2, IL12RB2, SPAG4, TRIM59, ZNF501, IFIH1, TMEM132E, PDZRN4, TNFSF13, E2F2, COTL1, LSP1, CLEC4D, RGS18, TRPM2, GGACT, CSF1R, ZFHX4, LDAH, LRRC4C, ACSM1, GZMA, SIGLEC1, SLC4A8, RTN1, SAMD3, TRIM22, RGS1, CDKN2A, RUNX3, RHEBL1, C1S, IGLL1, CXCL11, GAPT, AIM2, TGM1, OSBPL3, ISLR, FCHO1, STARD5, APCDD1, DGKA, CGAS, SNX20, SMAP2, THEMIS, CARMIL2, TRIM11, TNC, BTN3A1, ANKK1, RADX, CD200R1, PSTPIP2, FKTN, PRF1, CD72, RBM43, IKZF1, P2RY12, PIK3R5, OGN, TMEM156, CFH, IPCEF1, HSPA6, FCRL3, TMEM108, MVB12A, ZNF217, SLC25A34, INPP5D, LAPTM5, MELK, ADGRG6, FGD2, GPR34, GLIS1, C16orf54, TMEM79, FCGR3A, PIK3R1, MT1F, CD8A, SYT17, CYSLTR1, PDE6A, TMED8, S1PR4, CD40LG, NLRP3, NELL2, BHLHE22, PSTPIP1, SOCS1, MAFB, CLDN3, CD48, TASL, ZBP1, ANGPTL5, DUSP18, SLITRK4, DPT, BOC, GPR171, RAB27B, CENPE, THY1, GBP5, FOXD1, RUNX2, ALOX15B, DDX60, APOBEC3H, TMEM114, IL10RA, CCDC171, FBP1, KLRC1, MEGF6, IRF4, DRC2, CLEC4A, SPINK1, IL2RG, YPEL1, BANK1, STK4, PLB1, ARHGAP45, SPATA6L, LPAR2, LTBP2, MXRA5, CDYL2, KCNIP4, KCNN3, SNAI3, ZNF215, SCN9A, CATSPER1, PRKCB, SDC1, DNASE1L3, SLC9A9, STXBP2, COL3A1, LMO3, DRD4, FYB1, RASGRP1, CCL14, COL22A1, SH2D2A, KRT1, C12orf75, CAPN12, IGLL5, SAMSN1, TMEM200A, UBASH3A, FST, ZNF575, TNFSF13B, HHAT, EAF2, FUT4, XCL1, MMP25, CRYBG2, CCR5, ALOX5, MAP3K7CL, PIK3IP1, KCNN4, WDFY4, IL7, P2RY14, LAT, FAM117B, ZSWIM5, SLAMF1, SUSD5, CMA1, STAG3, SPOCK2, OSBPL7, XAF1, VSIG4, ENKUR, SIT1, OMD, ZNF594, HLA-E, LCK, APCDD1L, FBXL16, ANGPTL1, ZMYND15, IKZF3, MSH5, POLR2F, GAB3, FCRL2, UCMA, GPX8, RGS10, CD70, RANBP17, GRAMD1C, TIGIT, PRKACB, ARAP2, SELL, SLC7A7, RAC2, GPR132, IQCC, ITGAL, DOCK2, ISLR2, COL4A3, ADORA3, CERCAM, MERTK, CD6, ALOX5AP, HDAC10, PTPRCAP, TRIM4, PLXNC1, BCL11B, CCL4, AKNA, PLEK, CCDC191, SLC27A2, BFSP2, FMOD, NME8, MYO1F, TNIP3, SLC60A1, UBE2L6, CPXM2, IL18RAP, SPINK5, SHISAL2A, LOX, ZFHX3, SIMC1, CA5B, H2AC13, TMEM254, SH3TC1, CD160, TAFA2, CARD9, ICOS, COL5A2, KIF20B, DMXL2, POU2AF1, C1QA, UNC13C, ERP27, RIMBP3, IFNG, GPR18, PTCRA, TRANK1, SHCBP1, STAG2, GALNT3, CCNO, EXOC3L4, VAV1, DNAH1, RUMY1, LMNTD2, CD33, GFRA2, SPN, ERAP2, EVI2B, ZC3HAV1, MLLT3, EML4, AKAP10, CXCR6, CD1C, RBP5, SAPCD1, MNS1, MLC1, TRAT1, TYROBP, GZMM, KIF11, FANCD2, CYRIA, PITX1, POSTN, PLAC8, CCDC180, VDR, EFHC1, FCRLA, PDXK, NAV1, RGS9, GSDMB, FMNL1, SRCIN1, CXCR2, TTC39B, GTSF1, UCP2, CCDC88B, PDCD1LG2, DNASE1, LCP2, CD1B, ICAM4, TXNDC5, THBS3, SFI1, MYRIP, REEP4, IRAK3, CD3E, KNTC1, CD1E, CD68, P2RY1, ATP2A3, IL4I1, TSPAN32, GDF10, ACOXL, CXCL16, FAM24B, MPEG1, DQX1, VAV3, CFAP70, CORO2A, LILRB4, DENND2D, TCEANC, B3GAT1, NABP1, HLA-F, LGI4, MCTP2, NKG7, DOK2, N4BP2L1, PABPC1L, ALCAM, SAMD9L, NHLRC3, TRERF1, DPYD, HORMAD1, GGTLC1, CENPM, SLC40A1, SLAMF7, PIM2, QPCT, NOTCH2, PLCB2, C1QC, CSTA, L1TD1, OLFML1, NAPSA, GRM1, COL4A4, WNT10A, IGFN1, TNFRSF18, ZGLP1, GPR160, EOMES, CLEC12A, RNF213, HESX1, C1QB, LAMP3, FOXN2, ZNF546, GDPD3, RNASET2, CXCR4, LAX1, TNFSF8, NDC80, PLA2G7, CORO1A, CORO7, KCNMA1, FANCA, RTL3, PTPN18, CRTAM, C1QTNF7, SLAMF6, DEF6, PGBD2, CGNL1, TMEM119, CARD11, CALHM6, ATL1, CCDC88C, MS4A6A, KY, TRIM46, ZNF831, TIPE2, IL4, TENT5C, CD53, RLN2, ZMAT1, NPHP3, ECM2, EDA2R, CFAP92, HSH2D, KLRC3, ARRDC5, CBLN3, DNALI1, MICAL1, CYTH4, USP51, CCL19, WDR54, ALKAL2, CLNK, LST1, C1QTNF2, ASCL2, SYTL1, ACP5, BTLA, LRRC25, AP1S3, COL6A5, LY9, RHOH, RNASE6, FOXP2, WIPF1, EDEM1, CD300LF, ARMH1, DAPP1, RHOBTB1, GMFG, CXCL10, IGF1, MTURN, RPGRIP1, SCN2B, MTMR11, TBX21, LDLRAD2, CENPU, DOCK10, TFF3, AQP10, GZMK, F2R, CCL3, RAB38, ZFP36L2, C4orf50, WDR5B, HLA-DOB, CD244, TLR2, IL21R, CD8B, TOP6BL, ART4, HLA-DQA2, MCOLN2, KCNA4, BRCA2, PLD4, CTSC, ADAM28, FREM1, PSD4, SEMA4D, CCL17, MAMDC2, PILRA, SLFN12L, CILP, CATSPER2, AKT1S1, C11orf65, RTKN2, CAMTA1, TLR7, VSX1, CLDN14, HELB, SLFN13, JAK3, FRZB, SCUBE2, DDIT4, JSRP1, LAIR2, ZBTB37, PIK3CG, KIF21B, ESR1, ADGRG5, PARP8, NLRC3, TGFBR2, CASP8, PCNX2, GMIP, BMP6, MMP9, PAPLN, VAMP8, CXCR3, C18orf54, SPATA18, PIK3R6, SIDT1, DERL3, PBX4, STYK1, C1orf162, TMOD4, PLPPR4, BACH2, NLRC4, ASPHD2, HMGN2, CD96, ANKRD55, DMC1, DOCK9, CD7, PTAFR, HOGA1, GLB1L, SLC10A2, PTGDR, ZNF226, CEP128, ARRDC3, NUGGC, CD3G, FNBP1, COL14A1, KRT86, CSF2RA, KIAA0408, GCSAM, ARHGAP9, IL7R, PYHIN1, SIRPD, GNLY, NAAA, TLR5, MRC1, PPM1M, JAML, SAXO4, GRAP2, TP53INP1, LRTM3, CD69, C1QTNF3, CFB, ACCS, TACSTD2, CNOT6L, IL23A, GPC6, AVIL, STAB1, TIFAB, SYK, ERMN, SCPEP1, PIWIL4, TNNC2, NRK, PPIH, STK10, EBI3, TRAF5, HLA-DPB1, PTGDR2, OTULINL, MAML3, PPM1N, RAB30, LEF1, RESF1, FASLG, MNDA, CFHR3, TMEM130, C16orf89, GOLM1, ANXA2R, SLIT2, CASP1, ARMS2, GALNT12, CACNA2D4, LY86, BLNK, RASL11B, NFE2L3, FCRL5, FNDC1, KLHL6, APBA2, ZNF385C, SUSD2, TRIM14, COLQ, FCAR, PDIA2, PYCARD, ABCC3, WASHC2C, CEP164, PTPRO, PRKCQ, TACC3, ZBTB32, TMC8, CCR7, IL18, ZNF441, HAVCR2, SCML4, GPR174, SASH3, EMB, JCHAIN, CPNE7, LYLDT1, MATK, MS4A4A, FANK1, CD163, CXCL9, HNMT, FLT3LG, CCR2, CHRDL1, S100Z, TOX, GZMB, SP140, BCL2L11, ARHGAP33, PRDM1, ITGB2, TFEC, UBA7, C10orf105, FKBP11, LILRB2, SLCO2B1, NTM, UNC93B1, BLK, TARP, SLX4IP, ANPEP, GLT8D2, IFIT2, APOBR, ADCY7, TBC1D10C, CLEC9A, DCAF5, ZNF287, GINS2, CENPA, PARVG, MR1, MS4A14, BATF, F2RL2, RAB39B, PCLAF, MICB, MREG, APOBEC3A, BCAS4, CLEC10A, RTP4, NPAS3, TAGAP, LUM, IL12RB1, MORN3, PRSS57, ZNF589, LAIR1, TMEM236, RAB11FIP4, ARHGAP4, ITK, LRRK2, RYR3, CCL3L3, HCST, CD226, PCED1B, CLEC4E, GCNT1, ACAP1, FCN1, TFCP2L1, APOBEC3G, CFP, SSC5D, FCGR2B, CLEC2D, NFAM1, KIAA0513, DENND1C, CHST15, ITGA4, APBB1IP, ABI3BP, DOK3, APBB3, DHX58, SCRG1, SUSD3, PTK6, CDCA7, SP140L, DLEC1, TRIM66, HLA-DMA, TMSB4X, STAT4, TLR8, ATP8B3, XG, UBD, MFAP4, LAG3, CCDC170, SLAMF8, JAKMIP1, CD37, CTSW, RYR1, HAAO, HAUS5, EVI2A, TXNIP, ARHGAP21, CP, ANO9, ZNF596, CCL23, TMEM154, IL16, GFI1, SHC4, RGL4, H2AC17, SH3TC2, FGR, SFRP4, C1orf35, PLXDC2, BTK, CST7, IRF8, OLFML2B, PLVAP, FIBIN, HEATR9, NCF2, RAB7B, HLA-A, SIRPG, HELLS, IL2RB, FAM111A, HK3, HLA-DQB2, LILRB1, FCRL6, C2, RAB8B, ARHGAP15, RASSF4, APOA1, CD27, EPB41, APOL6, CYBA, SLC9B1, C5, MYCL, PIP4K2A, LTC4S, NCF4, SRGAP2B, CXorf65, PARP15, TSC22D3, PRAM1, MARVELD1, PTK2B, ARHGAP25, COL6A6, ERI2, ADAM8, TRAF3IP3, NUP210, GALNT6, CFAP69, CD2, PTPN7, LRFN1, NAP1L3, MIS18BP1, HKDC1, GHRL, FMO3, ATXN7L1, SPNS3, PIF1, IDO2, LTB, ZAP70, FLT3, HLA-DOA, SLA, SLC24A1, GIMAP2, THEMIS2, EPSTI1, CIRBP, MS4A1, NPL, CNTRL, CASS4, ZNF169, CTLA4, SLC66A3, HENMT1, VAC14, NCR3, ANKRD44, CD19, ATAD5, DNAH12, FOLR2, CD247, MEI1, ANKRD36B, TNNI2, MZB1, TNFSF14, GZMH, RIPOR2, LGALS2, ZC3H12B, SH2D1A, MTCL3, TLR3, CCNG2, ANGPT1, CYTL1, IKBKE, HEMK1, HIGD1C, HLA-DMB, NCF1, CD74, MXRA8, EFCAB6, UTS2B, SYNGAP1, NCKAP1L, TRIM34, JAKMIP2, BTN3A2, PLAAT4, ARRDC2, SH2D3A, C4orf46, METTL27, SCIMP, FGD3, F13A1, ESPNL, CTSK, DCANP1, ADAMDEC1, GBA3, MS4A4E, SVEP1, IL5RA, TRABD2A, IGSF21, HLA-DRB1, ARHGDIB, STAT1, DDX31, FRAT1, NBPF6, HLA-DPA1, MDK, CYTIP, PENK, GPR65, ITGB7, SLC16A9, SNX10, MTFR2, KLHDC7B, ZNF599, MUC12, CCL5, NCK2, IGFLR1, PLEKHN1, RASAL3, AMIGO2

Column: 12920_2021_1134_MOESM1_ESM.xlsx-GSE84796_human_down-DEGs_down
Caption: analysis and the screening conditions, DEGs in each GEO dataset were identified. There were **1**  Additional file 1. DEGs in GSE84796 (human) and GSE24088 (mouse)
Genes (423): MRPS6, CA13, DCAF12L2, KCNJ15, PDE10A, GABRR3, HOOK1, TFF1, LYVE1, DHRS7C, GNAO1, ADAM11, MYH6, TONSL, TENT5B, KIF26B, GRIK2, GPR45, FERMT2, ESRRA, MARVELD2, NRG4, ATP2A2, RAB3IP, SLC34A3, ENDOG, GYG2, ABLIM2, OTUD6A, NSG1, GRIK3, SYT7, VCY, SLC6A18, FNDC5, KCNIP2, RRAD, ASB2, ACTN3, KCNA7, RPL27A, NPC1L1, DNAJB5, PITPNM1, PTGER3, IGSF22, RANBP6, PPM1J, KRTAP4-12, MYO19, LMF2, PTPRU, ATP1A4, ADARB2, KIAA1958, KRTAP4-7, MGST1, AMD1, EGLN1, MEX3D, LAMA4, SPATA24, GFI1B, LONRF3, ATP5MC1, RBM38, GPX3, FBLIM1, GPSM2, TPD52, MAGEB17, CEACAM1, RRP12, HAMP, DEFB128, AIDA, GLYAT, FAM78B, FURIN, FOSL1, PIM3, LRRC38, FAM222A, RASSF10, SCGB1D2, MYOT, CIMIP1, EVA1A, B4GALT6, CCDC85C, NQO2, SACK1G, LTK, GATA4, ATXN7L2, RNF6, RAP1GAP2, CHEK2, HMOX2, CDKN3, HRH2, MPRIP, KCNJ5, GTPBP6, ADRB1, VANGL2, PVR, LARGE1, AVEN, RIMKLA, MAP7D3, SYT3, DYRK3, UAP1, SACK1F, FNDC9, TMEM40, RTN4RL2, PTK2, CENPV, FCN3, ENO3, NUP98, SUSD4, C8G, SBK3, KCNG1, PDE4D, IRS1, HOPX, SMCR8, CNTNAP3B, HEPN1, PKLR, MSI2, USP2, S100A7A, JPH1, RHOD, CNIH2, CACNG4, NFIL3, NLRP14, OCM2, SREBF1, HSD3B2, CDC42, TTYH1, TUSC1, RGS9BP, TRIM10, NECTIN1, PPP1CC, OSBPL6, PYGM, ABCC5, LCN9, KRTAP3-1, FOXI3, GPT, CDH9, MET, JMJD6, OCIAD2, TUBA3C, GNMT, EIF4EBP2, CPTP, OR5K3, RHEB, RASGRP2, S100A16, ABCG1, KRTAP12-1, LCE3B, MOSPD1, MID1IP1, ABRA, PCDH20, HES6, TRIP13, BOD1L2, SLC36A4, TNFRSF19, CIROZ, APOBEC2, TMEM198, FOXD3, CPO, WSCD1, KLHDC8B, GPD1, CDCA2, INSYN1, PRB1, PDE4DIP, PARD6B, OR5F1, TGM6, LARGE2, TTC9B, MS4A18, PAQR5, TESC, GTF2IRD1, NT5DC2, SLCO5A1, EREG, FAM153A, RAB15, C1orf105, SPHK1, CRIP3, RAD1, ANK2, ELF3, CHDH, PIM1, CA14, RASGRP3, DBNDD2, SLC4A1, SLC39A14, PRDX6, PTPRH, GPR4, GLIS2, STARD10, GGN, ADGRL1, HMX1, AOPEP, PEDS1, FAM89A, SERPINA6, TRMT9B, CGA, E2F8, CYCS, SEMA6B, VIPR2, RASL10B, FKBP4, UMOD, KLHL41, TMEM171, CD59, SPRY3, LGI3, ZNF219, BAG1, SRRM3, CHAC2, CEL, AURKA, C11orf52, ACR, FHIP1A, WNT3, CCDC69, IFRD2, PTH1R, TRMU, SNCB, CABLES2, RTN4RL1, PTDSS1, ARHGEF16, AREG, ATP8A2, CELA3A, TLCD1, KIAA1217, PLEKHO1, KDF1, HSBP1L1, GRID2IP, FFAR4, SHBG, IDH2, H2AZ1, ZACN, PLK2, MYPN, ART5, OR10A2, ETNPPL, PYGO1, USP31, NAMPT, MOG, IL17RB, PHF21B, WNT3A, CNN1, SLC20A2, CACNA1B, COMTD1, SNX22, PPIL1, PCP4L1, SLC2A13, PDE9A, PCBP3, MYOG, KRABD3, COX5A, MRGPRF, TFE3, NACC2, OR1L6, CENPN, CTRC, S1PR3, NTRK3, SGMS2, GPX6, SYPL2, SLC43A3, BMP7, KCNJ11, UTP11, P2RX3, PDE4A, NUDT4, MPP2, EDN2, OR6K2, TJP2, ATXN2L, NANP, CDH16, AGAP3, AIG1, RPH3A, WFDC2, CREM, MAGEB1, SORCS1, RNF126, LRRC8E, CACNA2D3, METTL21A, ARSF, BEST3, C1QTNF1, ERCC2, MSX1, BCAR1, OTUD7A, SPC24, COQ8A, LSAMP, CD79A, DGKD, CRY1, MYRFL, IL15RA, LMO1, TMEM63C, DESI1, KRTAP3-3, XIRP1, MATCAP2, EMX1, COX20, WDR62, COQ5, SOX10, KCNN2, OR10G2, WWC1, ZNF154, MTFP1, SLC5A10, CDX1, RBPMS2, TRIM47, PRLHR, SSTR1, TCOF1, PPP1R1A, SV2C, MLXIPL, MYL7, GRAMD4, TMEM63B, PITPNM2, CEP85L, ZNF774, INO80D, DCHS2, H1-7, LPCAT3, TUBB2A, KLHL40, NIPSNAP3B, NR4A3, TCP11L2, P2RY2, KISS1, FAM167B, SLC6A9, SCGB1D1, GTF3A, RNF212, ASPG, KNG1, LARP6, TRPC4, TMEM38A, RHOV, FER1L5, PLA2G4F, VAV2, TCF24, PROSER1, TM4SF1, SACK1B, AQP7, MMACHC, UTY, UBE2QL1
